Paper: PMC8142890 (part 1 of 2)
Source: Rummagene, which extracts columns of genes from supplementary tables. Genes are given as human symbols even where the study used another organism, and not in the table's order.

Column: mmc2.xlsx-SARS-Cov2_cRIC__Inf_vs_M_8hpi-Gene_name; mmc2.xlsx-SARS-Cov2_cRIC__Inf_vs_M_24hpi-Gene_name
Caption: enriched in well-established RNA-binding domains, resembling previously established RBPomes (Figures 1E, 1F, and S1B; **Table S1**)  Table S1. Analysis of RBP dynamics in SARS-CoV-2-infected cells by cRIC, related to Figure 1cRIC datasets were generated at 8 and 24 hpi
Genes (768): AATF, ABCF1, ABCF2, ABT1, ACIN1, ACTA1, ACTB, ACTN4, ADAR, AGO2, AHNAK, AHNAK2, AKAP1, AKAP8, AKAP8L, ALDOA, ALDOC, ALYREF, AMHR2, ANKHD1, ANKRD17, ANXA11, ANXA2, ANXA4, API5, APOBEC3B, APOBEC3F, AQR, ARF5, ARG1, ASPRV1, ATP5F1A, ATP5F1B, ATXN2, ATXN2L, BCAP31, BCLAF1, BICC1, BLMH, BMS1, BOP1, BRIX1, BTF3, BYSL, BZW1, BZW2, C11orf68, C1orf35, CACYBP, CALML5, CAPRIN1, CAPZB, CASC3, CASP14, CAST, CAT, CCAR2, CCDC124, CCDC137, CCDC59, CCDC9, CCDC9B, CDSN, CDV3, CEBPZ, CELF1, CFL1, CHERP, CHLSN, CHTOP, CIRBP, CKAP4, CLIC1, CNBP, CNOT1, CNOT4, COL1A1, CPEB4, CPSF4, CPSF6, CPSF7, CSDE1, CSTF1, CSTF2, CSTF2T, CSTF3, CTSD, CTTN, CUL9, CYBA, CYP4F12, DARS2, DAZAP1, DCAF13, DCD, DDX1, DDX10, DDX17, DDX18, DDX21, DDX24, DDX27, DDX28, DDX31, DDX39B, DDX3X, DDX42, DDX43, DDX47, DDX5, DDX50, DDX51, DDX52, DDX54, DDX56, DDX6, DDX60L, DHX15, DHX30, DHX36, DHX57, DHX8, DHX9, DIMT1, DKC1, DNTTIP2, DRG1, DSC1, DSC3, DSG1, DSP, DUSP11, EBNA1BP2, EBP, EDF1, EEF1D, EEF1G, EEF2, EIF1AX, EIF2A, EIF2S1, EIF3A, EIF3C, EIF3D, EIF3E, EIF3G, EIF3J, EIF3L, EIF4A1, EIF4A2, EIF4A3, EIF4B, EIF4E, EIF4ENIF1, EIF4G1, EIF4G2, EIF4G3, EIF4H, EIF5A2, EIF5B, ELAVL1, EMG1, ENO1, EPHB6, EPPK1, ERAL1, ESF1, ESRP1, ESRP2, EWSR1, EXOSC10, EXOSC2, EZR, FAM120A, FAM120C, FAM184B, FAM50A, FARSA, FARSB, FASN, FASTKD2, FASTKD4, FBL, FBLL1, FCF1, FGFR2, FIP1L1, FLNA, FLNB, FMR1, FNDC3B, FSCN1, FTSJ3, FUBP1, FUBP3, FUS, FXR1, FXR2, FYTTD1, G3BP1, G3BP2, GAPDH, GAR1, GEMIN5, GGCT, GIGYF2, GJB7, GNL2, GNL3, GNL3L, GPATCH4, GRB7, GRSF1, GSPT1, GSTP1, GTPBP1, GTPBP4, H1-4, H2AC14, H2BC13, H3C15, H4C1, HABP4, HACD3, HDLBP, HELZ, HELZ2, HLA-C, HMGB1, HMGB2, HNRNPA0, HNRNPA1, HNRNPA1L2, HNRNPA2B1, HNRNPA3, HNRNPAB, HNRNPC, HNRNPD, HNRNPDL, HNRNPF, HNRNPH1, HNRNPH2, HNRNPH3, HNRNPK, HNRNPL, HNRNPLL, HNRNPM, HNRNPR, HNRNPU, HNRNPUL1, HNRNPUL2, HSP90AA1, HSP90AB1, HSPA1B, HSPA5, HSPA6, HSPA8, IGF2BP1, IGF2BP2, IGF2BP3, ILF2, ILF3, IMP3, IMP4, JUP, KHDRBS1, KHDRBS3, KHSRP, KIF5C, KPRP, KRI1, KRR1, KRT18, KRTAP13-1, KTN1, LARP1, LARP1B, LARP4, LARP4B, LARP7, LAS1L, LASP1, LDHA, LDHB, LGALS3, LGALS4, LGALS7, LLPH, LMNA, LRPPRC, LRRC47, LRRC59, LSM14A, LSM14B, LSM2, LSM3, LSM4, LSM8, LUC7L2, LYAR, MAK16, MAP3K20, MAP4, MATR3, MBNL1, MBNL2, MBNL3, MDH2, METTL16, MEX3C, MEX3D, MFAP1, MGST1, MGST3, MKI67, MKRN2, MND1, MOV10, MPHOSPH10, MRM1, MRPL1, MRPL13, MRPL15, MRPL2, MRPL23, MRPL3, MRPL37, MRPL4, MRPL41, MRPL42, MRPL43, MRPL45, MRPL51, MRPS11, MRPS18A, MRPS23, MRPS31, MRPS5, MRPS7, MRPS9, MRTO4, MSI2, MT-CO2, MTDH, MTHFSD, MTPAP, MTREX, MUC5AC, MYBBP1A, MYEF2, MYH14, MYH9, NAA15, NACA, NAF1, NAT10, NCBP3, NCOA5, NGDN, NHP2, NIFK, NKRF, NME2, NMT1, NOB1, NOC2L, NOC3L, NOC4L, NOL10, NOL11, NOL6, NOL8, NOL9, NOLC1, NONO, NOP14, NOP16, NOP2, NOP53, NOP56, NOP58, NOP9, NPM1, NSA2, NSUN2, NSUN5, NUCLEOLIN, NUDT21, NUFIP2, NXF1, OAS3, OTUD4, PA2G4, PABPC1, PABPC4, PABPN1, PARP1, PARP12, PATL1, PCBP1, PCBP2, PDCD11, PDIA3, PEBP1, PEG10, PES1, PFN1, PGK1, PHB2, PHF5A, PKM, PKP1, PLEC, PNN, POF1B, POLDIP3, POLR2A, POLR2B, POLRMT, POP1, PPAN, PPHLN1, PPIA, PPIB, PPIE, PPIG, PPIL4, PPIP5K2, PPP1CA, PPP1R10, PPP1R3A, PRDX1, PRDX4, PRDX6, PRKDC, PRPF8, PRRC2A, PRRC2B, PRRC2C, PSPC1, PTBP1, PTBP2, PTBP3, PTCD1, PTCD3, PTDSS1, PTPN2, PUF60, PUM1, PUM2, PUM3, PURA, PURB, PUS3, PWP2, PYM1, QKI, QTRT1, R3HDM1, R3HDM2, RAB1A, RAB23, RAB5C, RAB6A, RAB7A, RACK1, RALY, RAMAC, RAN, RAVER1, RBFOX2, RBM10, RBM12, RBM12B, RBM14, RBM15, RBM15B, RBM19, RBM22, RBM25, RBM27, RBM28, RBM3, RBM33, RBM34, RBM38, RBM39, RBM4, RBM41, RBM42, RBM45, RBM47, RBM4B, RBM5, RBM6, RBM7, RBM8A, RBMS1, RBMS2, RBMX, RBMXL1, RBPMS, RC3H1, RC3H2, RCC2, RNMT, RNPS1, RPF1, RPF2, RPL10, RPL10A, RPL11, RPL13, RPL13A, RPL14, RPL15, RPL17, RPL18, RPL18A, RPL19, RPL21, RPL22, RPL23, RPL24, RPL26L1, RPL27, RPL27A, RPL29, RPL3, RPL30, RPL31, RPL32, RPL34, RPL35, RPL37A, RPL4, RPL5, RPL6, RPL7, RPL7A, RPL7L1, RPL8, RPLP0, RPS10, RPS11, RPS12, RPS13, RPS14, RPS15, RPS15A, RPS16, RPS18, RPS19, RPS19BP1, RPS2, RPS20, RPS23, RPS24, RPS25, RPS26, RPS27L, RPS28, RPS3, RPS3A, RPS4X, RPS5, RPS6, RPS7, RPS8, RPS9, RPSA, RPUSD4, RRBP1, RRP1, RRP12, RRP15, RRP1B, RRP36, RRP8, RRS1, RSL1D1, RTCB, SAFB, SAFB2, SAMD4B, SAMD9, SAP18, SARNP, SCAF11, SDAD1, SEC61B, SECISBP2, SECISBP2L, SELENOI, SERBP1, SERPINB12, SERPINB2, SF1, SF3A1, SF3A3, SF3B1, SF3B2, SF3B4, SF3B6, SFPQ, SHFL, SLBP, SLC25A3, SLC25A5, SLC25A6, SLIRP, SLTM, SMNDC1, SND1, SNRNP70, SNRPB, SNRPC, SNRPD1, SNRPD2, SNRPD3, SNRPE, SNRPF, SNRPG, SNW1, SON, SPATS2, SPATS2L, SPCS1, SPCS2, SPEN, SPOUT1, SPTBN1, SQSTM1, SRFBP1, SRP9, SRRM1, SRRM2, SRRT, SRSF1, SRSF10, SRSF2, SRSF3, SRSF4, SRSF5, SRSF6, SRSF7, SRSF8, SRSF9, SSB, SSBP1, SSR4, STARD3, STAU1, STAU2, STRAP, STRBP, SUB1, SUGP1, SUGP2, SUMO1, SUMO2, SUMO3, SUPT5H, SUPT6H, SURF4, SURF6, SYF2, SYNCRIP, TAF15, TAGLN2, TARDBP, TCOF1, TFB2M, TGM1, THRAP3, THUMPD1, TIA1, TIAL1, TKT, TMEM263, TMPO, TNPO2, TNRC6B, TOP1, TOP2A, TOP3B, TRA2A, TRA2B, TRAF7, TRIM25, TRIM56, TRMT10C, TRMT112, TRMT1L, TRNAU1AP, TSLIG3A, TSLIG3B, TUBA1A, TUBB, TUBB4B, TUT7, U2AF1, U2AF2, U2SURP, UBA52, UBAP2, UBAP2L, UBTF, UNK, UPF1, UPF2, URB1, USP10, USP36, UTP11, UTP14A, UTP15, UTP18, UTP20, UTP3, UTP4, VARS1, VDAC1, WDR3, WDR33, WDR36, WDR43, WDR46, WDR75, XPO5, XRCC5, XRCC6, XRN1, XRN2, XYLT1, YARS2, YBX1, YBX3, YLPM1, YTHDC1, YTHDC2, YTHDF1, YTHDF2, YTHDF3, YWHAE, YWHAZ, ZC3H11A, ZC3H14, ZC3H15, ZC3H18, ZC3H4, ZC3H7A, ZC3H7B, ZC3H8, ZC3HAV1, ZCCHC17, ZCCHC3, ZCCHC8, ZCCHC9, ZFP36, ZFP36L2, ZFR, ZNF207, ZNF326, ZNF622, ZNF638, ZNFX1, ZRANB2

Column: mmc2.xlsx-SARS-Cov2_cRIC__Inf_vs_M_8hpi-Gene_names; mmc2.xlsx-SARS-Cov2_cRIC__Inf_vs_M_24hpi-Gene_names
Genes (726): AATF, ABCF1, ABCF2, ABT1, ACIN1, ADAR, AGO2, AHNAK, AHNAK2, AKAP1, AKAP8, AKAP8L, ALDOA, ALDOC, ALYREF, AMHR2, ANKHD1, ANKRD17, ANXA11, ANXA4, API5, APOBEC3B, APOBEC3F, AQR, ARG1, ASPRV1, ATP5F1A, ATP5F1B, ATXN2, ATXN2L, BCAP31, BCLAF1, BICC1, BLMH, BMS1, BOP1, BRIX1, BTF3, BYSL, BZW1, BZW2, C11orf68, C1orf35, CACYBP, CALML5, CAPRIN1, CAPZB, CASC3, CASP14, CAST, CAT, CCAR2, CCDC124, CCDC137, CCDC59, CCDC9, CCDC9B, CDSN, CDV3, CEBPZ, CELF1, CFL1, CHERP, CHLSN, CHTOP, CIRBP, CKAP4, CLIC1, CNBP, CNOT1, CNOT4, COL1A1, CPSF4, CPSF6, CPSF7, CSDE1, CSTF1, CSTF2, CSTF2T, CSTF3, CTSD, CTTN, CUL9, CYBA, CYP4F12, DARS2, DAZAP1, DCAF13, DCD, DDX1, DDX10, DDX17, DDX18, DDX21, DDX24, DDX27, DDX28, DDX31, DDX39B, DDX42, DDX43, DDX47, DDX5, DDX50, DDX51, DDX52, DDX54, DDX56, DDX6, DDX60L, DHX15, DHX30, DHX36, DHX57, DHX8, DHX9, DIMT1, DKC1, DNTTIP2, DRG1, DSC1, DSC3, DSG1, DSP, DUSP11, EBNA1BP2, EBP, EDF1, EEF1D, EEF1G, EEF2, EIF2A, EIF2S1, EIF3A, EIF3D, EIF3E, EIF3G, EIF3J, EIF3L, EIF4A1, EIF4A2, EIF4A3, EIF4B, EIF4E, EIF4ENIF1, EIF4G1, EIF4G2, EIF4G3, EIF4H, EIF5B, ELAVL1, EMG1, ENO1, EPHB6, EPPK1, ERAL1, ESF1, ESRP1, ESRP2, EWSR1, EXOSC10, EXOSC2, EZR, FAM120A, FAM120C, FAM184B, FARSA, FARSB, FASN, FASTKD2, FASTKD4, FBL, FBLL1, FCF1, FIP1L1, FLNA, FLNB, FMR1, FNDC3B, FSCN1, FTSJ3, FUBP1, FUBP3, FUS, FXR1, FXR2, FYTTD1, G3BP1, G3BP2, GAPDH, GAR1, GEMIN5, GGCT, GIGYF2, GJB7, GNL2, GNL3, GNL3L, GPATCH4, GRB7, GRSF1, GSTP1, GTPBP1, GTPBP4, H4C1, HABP4, HACD3, HDLBP, HELZ, HELZ2, HMGB1, HMGB2, HNRNPA0, HNRNPA1, HNRNPA1L2, HNRNPA2B1, HNRNPA3, HNRNPAB, HNRNPC, HNRNPD, HNRNPDL, HNRNPF, HNRNPH1, HNRNPH2, HNRNPH3, HNRNPK, HNRNPL, HNRNPLL, HNRNPM, HNRNPR, HNRNPU, HNRNPUL1, HNRNPUL2, HSP90AA1, HSP90AB1, HSPA5, HSPA6, HSPA8, IGF2BP1, IGF2BP2, IGF2BP3, ILF2, ILF3, IMP3, IMP4, JUP, KHDRBS1, KHDRBS3, KHSRP, KIF5C, KPRP, KRI1, KRR1, KRT18, KTN1, LARP1, LARP1B, LARP4, LARP4B, LARP7, LAS1L, LASP1, LDHA, LDHB, LGALS3, LGALS4, LGALS7, LLPH, LMNA, LRPPRC, LRRC47, LRRC59, LSM14A, LSM14B, LSM2, LSM3, LSM4, LSM8, LUC7L2, LYAR, MAK16, MAP3K20, MAP4, MATR3, MBNL1, MBNL2, MBNL3, MDH2, METTL16, MEX3C, MEX3D, MFAP1, MGST1, MGST3, MKI67, MKRN2, MND1, MOV10, MPHOSPH10, MRM1, MRPL1, MRPL13, MRPL15, MRPL2, MRPL23, MRPL3, MRPL37, MRPL4, MRPL41, MRPL42, MRPL43, MRPL45, MRPL51, MRPS11, MRPS18A, MRPS23, MRPS31, MRPS5, MRPS7, MRPS9, MRTO4, MSI2, MT-CO2, MTDH, MTHFSD, MTPAP, MTREX, MUC5AC, MYBBP1A, MYEF2, MYH14, MYH9, NAA15, NACA, NAF1, NAT10, NCBP3, NCOA5, NGDN, NHP2, NIFK, NKRF, NMT1, NOB1, NOC2L, NOC3L, NOC4L, NOL10, NOL11, NOL6, NOL8, NOL9, NOLC1, NONO, NOP14, NOP16, NOP2, NOP53, NOP56, NOP58, NOP9, NPM1, NSA2, NSUN2, NSUN5, NUCLEOLIN, NUDT21, NUFIP2, NXF1, OAS3, OTUD4, PA2G4, PABPC4, PABPN1, PARP1, PARP12, PATL1, PCBP1, PCBP2, PDCD11, PDIA3, PEBP1, PEG10, PES1, PFN1, PGK1, PHB2, PHF5A, PKM, PKP1, PLEC, PNN, POF1B, POLDIP3, POLR2A, POLR2B, POLRMT, POP1, PPAN, PPHLN1, PPIA, PPIB, PPIE, PPIG, PPIL4, PPIP5K2, PPP1R10, PPP1R3A, PRDX1, PRDX4, PRDX6, PRKDC, PRPF8, PRRC2A, PRRC2B, PRRC2C, PSPC1, PTBP1, PTBP2, PTBP3, PTCD1, PTCD3, PTDSS1, PTPN2, PUF60, PUM1, PUM2, PUM3, PURA, PURB, PUS3, PWP2, PYM1, QKI, QTRT1, R3HDM1, R3HDM2, RAB23, RAB7A, RACK1, RALY, RAMAC, RAN, RAVER1, RBM10, RBM12, RBM12B, RBM14, RBM15, RBM15B, RBM19, RBM22, RBM25, RBM27, RBM28, RBM3, RBM33, RBM34, RBM39, RBM4, RBM41, RBM42, RBM45, RBM47, RBM4B, RBM5, RBM6, RBM7, RBM8A, RBMS1, RBMS2, RBMX, RBMXL1, RBPMS, RC3H1, RC3H2, RCC2, RNMT, RNPS1, RPF1, RPF2, RPL10, RPL10A, RPL11, RPL13, RPL14, RPL15, RPL17, RPL18, RPL18A, RPL19, RPL21, RPL22, RPL23, RPL24, RPL27, RPL27A, RPL29, RPL3, RPL30, RPL31, RPL32, RPL34, RPL35, RPL37A, RPL4, RPL5, RPL6, RPL7, RPL7A, RPL7L1, RPL8, RPS11, RPS12, RPS13, RPS14, RPS15, RPS15A, RPS16, RPS18, RPS19, RPS19BP1, RPS2, RPS20, RPS23, RPS24, RPS25, RPS28, RPS3, RPS3A, RPS4X, RPS5, RPS6, RPS7, RPS8, RPS9, RPSA, RPUSD4, RRBP1, RRP1, RRP12, RRP15, RRP1B, RRP36, RRP8, RRS1, RSL1D1, RTCB, SAFB, SAFB2, SAMD4B, SAMD9, SAP18, SARNP, SCAF11, SDAD1, SEC61B, SECISBP2, SECISBP2L, SELENOI, SERBP1, SERPINB12, SERPINB2, SF1, SF3A1, SF3A3, SF3B1, SF3B2, SF3B4, SF3B6, SFPQ, SHFL, SLBP, SLC25A3, SLC25A5, SLC25A6, SLIRP, SLTM, SMNDC1, SND1, SNRNP70, SNRPC, SNRPD1, SNRPD2, SNRPD3, SNRPE, SNRPF, SNW1, SON, SPATS2, SPATS2L, SPCS1, SPCS2, SPEN, SPOUT1, SPTBN1, SQSTM1, SRFBP1, SRP9, SRRM1, SRRM2, SRRT, SRSF1, SRSF10, SRSF2, SRSF3, SRSF4, SRSF5, SRSF6, SRSF7, SRSF8, SRSF9, SSB, SSBP1, SSR4, STARD3, STAU1, STAU2, STRAP, STRBP, SUB1, SUGP1, SUGP2, SUMO1, SUMO3, SUPT5H, SUPT6H, SURF4, SURF6, SYF2, SYNCRIP, TAF15, TAGLN2, TARDBP, TCOF1, TFB2M, TGM1, THRAP3, THUMPD1, TIA1, TIAL1, TKT, TMEM263, TMPO, TNRC6B, TOP1, TOP2A, TOP3B, TRA2A, TRA2B, TRAF7, TRIM25, TRIM56, TRMT10C, TRMT112, TRMT1L, TRNAU1AP, TSLIG3A, TSLIG3B, TUBB, TUT7, U2AF1, U2AF2, U2SURP, UBAP2, UBAP2L, UBTF, UNK, UPF1, UPF2, URB1, USP10, USP36, UTP11, UTP14A, UTP15, UTP18, UTP20, UTP3, UTP4, VARS1, VDAC1, WDR3, WDR33, WDR36, WDR43, WDR46, WDR75, XPO5, XRCC5, XRCC6, XRN1, XRN2, XYLT1, YARS2, YBX1, YBX3, YLPM1, YTHDC1, YTHDC2, YTHDF1, YTHDF2, YTHDF3, YWHAE, YWHAZ, ZC3H11A, ZC3H14, ZC3H15, ZC3H18, ZC3H4, ZC3H7A, ZC3H7B, ZC3H8, ZC3HAV1, ZCCHC17, ZCCHC3, ZCCHC8, ZCCHC9, ZFP36, ZFR, ZNF207, ZNF326, ZNF622, ZNF638, ZNFX1, ZRANB2

Column: mmc6.xlsx-vRIC_SARS-CoV2_table-Gene_name
Caption: false discovery rate (FDR), and 32 additional proteins were at 10% FDR (Figure 5E; **Table S5**)  Table S5. vRIC analysis of the SARS-CoV-2 RNA interactome, related to Figure 5
Genes (509): ABCF1, ACTB, ACTG1, ACTN4, ADAR, AFDN, AGO2, AHNAK, AKAP8, ALDOA, ALYREF, ANXA1, ANXA2, ANXA4, AP3D1, API5, APOBEC3F, ARG1, ARHGEF1, ASH1L, ATP1A1, ATP5F1A, ATP5F1B, ATXN2, ATXN2L, BCLAF1, BICC1, BLMH, BRIX1, BTF3, C19orf33, CALML5, CAPRIN1, CARHSP1, CASP14, CAT, CCAR2, CELF1, CENPF, CEP162, CFL1, CHTOP, CIRBP, CKAP4, CKAP5, CLASP2, CLIC1, CNBP, CPEB4, CPQ, CPSF7, CRYAB, CSDE1, CSTA, CTNNA1, DAP, DARS2, DAZAP1, DCD, DDX1, DDX17, DDX21, DDX28, DDX39B, DDX3X, DDX5, DDX50, DDX6, DDX60, DDX60L, DHX15, DHX30, DHX57, DHX9, DIDO1, DKC1, DMD, DSG1, DSP, ECH1, ECM1, EDF1, EEF1A2, EEF1G, EEF2, EIF1AX, EIF2A, EIF2S1, EIF3A, EIF3C, EIF3D, EIF3G, EIF4A1, EIF4A2, EIF4A3, EIF4B, EIF4G1, EIF4G3, EIF4H, EIF5B, ELAVL1, EML4, ENO1, EPRS1, ERAL1, EWSR1, EZR, FAM120A, FAM120C, FARSA, FARSB, FASN, FASTKD2, FASTKD4, FAU, FBL, FBLL1, FKBP3, FLNA, FLNB, FMR1, FTSJ3, FUBP1, FUBP3, FUS, FXR1, FXR2, G3BP1, G3BP2, GAPDH, GEMIN5, GFM1, GIGYF2, GNG12, GNL3, GPS1, GRB7, GRSF1, GSTP1, GTPBP4, H1-2, H1-4, H1-5, H2AC14, H2BC13, H3C15, H4C1, HDLBP, HELZ2, HMGB1, HMGB2, HNRNPA0, HNRNPA1, HNRNPA2B1, HNRNPA3, HNRNPAB, HNRNPC, HNRNPD, HNRNPDL, HNRNPF, HNRNPH1, HNRNPH2, HNRNPH3, HNRNPK, HNRNPL, HNRNPM, HNRNPR, HNRNPU, HNRNPUL1, HNRNPUL2, HSD17B10, HSP90AA1, HSP90AB1, HSPA1B, HSPA5, HSPA6, HSPA8, HSPB1, HSPD1, HSPE1, IGF2BP1, IGF2BP2, IGF2BP3, ILF2, ILF3, ISG20L2, JUP, KHDRBS1, KHDRBS3, KHSRP, KPRP, KRT18, KTN1, LAD1, LARP1, LARP4, LARP4B, LARP7, LAS1L, LASP1, LDHA, LDHB, LIN7C, LMNA, LRPPRC, LRRC59, LSG1, LSM1, LSM14A, LSM14B, LSM2, LSM3, LYZ, MACF1, MACROH2A1, MANF, MAP1S, MAP2, MAP4, MARK2, MATR3, MBNL1, MBNL3, MDH2, MEPCE, MIF, MKI67, MOV10, MPHOSPH10, MRM1, MRM3, MRPL1, MRPL15, MRPL17, MRPL2, MRPL27, MRPL3, MRPL30, MRPL4, MRPL40, MRPL43, MRPL45, MRPL57, MRPS11, MRPS23, MRPS31, MRPS5, MRPS7, MSI2, MT-CO2, MT1X, MTDH, MTHFSD, MTPAP, MUC5AC, MUSTN1, MYBBP1A, MYH9, MYOF, NARS1, NKRF, NME8, NMT1, NONO, NOP2, NPM1, NSUN2, NUCLEOLIN, NUFIP2, OAS3, OASL, OTUD4, PA2G4, PABPC1, PABPC4, PABPN1, PARP1, PARVA, PATL1, PCBP1, PCBP2, PDCD11, PDIA3, PEG10, PFN1, PGK1, PIP, PKM, PKP1, PLEC, PPHLN1, PPIA, PPP1CA, PPP1CB, PPP1R3A, PRDX1, PRDX6, PRKDC, PRPF8, PRRC2A, PRRC2C, PRSS3, PTBP1, PTBP2, PTBP3, PTCD1, PTCD3, PTMA, PUM1, PUM2, PURA, PURB, PYM1, QTRT1, RALY, RAN, RAVER1, RBM12B, RBM14, RBM15, RBM25, RBM27, RBM28, RBM3, RBM38, RBM39, RBM4, RBM47, RBM6, RBMS1, RBMS2, RBMX, RBMXL1, RO60, RPL10, RPL10A, RPL13, RPL13A, RPL14, RPL17, RPL18, RPL19, RPL22, RPL23A, RPL24, RPL26L1, RPL27, RPL27A, RPL28, RPL29, RPL3, RPL30, RPL31, RPL32, RPL34, RPL35, RPL4, RPL5, RPL6, RPL7, RPL7A, RPL8, RPS10, RPS11, RPS13, RPS14, RPS15A, RPS16, RPS18, RPS19, RPS2, RPS20, RPS23, RPS24, RPS25, RPS26, RPS3, RPS3A, RPS4X, RPS6, RPS7, RPS8, RPS9, RPSA, RPUSD4, RRBP1, RRP1B, RRP8, RRP9, RSL1D1, RTCB, S100A11, S100A8, S100A9, SAFB, SAFB2, SARNP, SARS2, SEC61B, SERBP1, SF3B2, SFPQ, SHFL, SLC25A3, SLIRP, SLTM, SND1, SNRPB, SNRPD1, SNRPD2, SNRPD3, SNRPE, SNRPF, SNRPG, SNRPN, SNU13, SP140L, SPATS2L, SPEN, SPTAN1, SPTBN1, SRBD1, SRP14, SRP19, SRPK1, SRPRA, SRPRB, SRRM2, SRSF1, SRSF10, SRSF2, SRSF3, SRSF4, SRSF5, SRSF6, SRSF7, SRSF8, SRSF9, SSB, SSBP1, STAU1, STRBP, SUMO1, SUMO2, SUMO3, SYNCRIP, SYNE1, SYNE2, TAF15, TARDBP, TBL2, TCEA1, TCOF1, TENT4A, TENT4B, TFB1M, TFB2M, THRAP3, TIA1, TIAL1, TKT, TMA7, TMSB15B, TMSB4X, TOP1, TOP2A, TOP2B, TOP3A, TOP3B, TPI1, TRA2A, TRA2B, TRIM25, TRIM56, TRMT2A, TRMT2B, TRUB2, TSLIG3A, TUBA1C, TUBB, TUBB4B, TUT4, TUT7, U2SURP, UBA52, UBAP2L, UPF1, USP10, UTP15, VARS1, VAT1, WDR43, XRCC5, XRCC6, XRN1, XRN2, YBX1, YBX3, YLPM1, YTHDC2, YWHAZ, ZC3H11A, ZC3HAV1, ZCCHC2, ZFR, ZNF326, ZNF598, ZNF638, ZNFX1

Column: mmc6.xlsx-vRIC_SARS-CoV2_table-Gene_names
Caption: false discovery rate (FDR), and 32 additional proteins were at 10% FDR (Figure 5E; **Table S5**)  Table S5. vRIC analysis of the SARS-CoV-2 RNA interactome, related to Figure 5
Genes (474): ABCF1, ACTB, ACTG1, ADAR, AFDN, AHNAK, AKAP8, ALDOA, ALYREF, ANXA1, ANXA4, AP3D1, API5, APOBEC3F, ARG1, ARHGEF1, ASH1L, ATP5F1A, ATP5F1B, ATXN2, ATXN2L, BCLAF1, BICC1, BLMH, BRIX1, BTF3, C19orf33, CALML5, CAPRIN1, CARHSP1, CASP14, CAT, CCAR2, CELF1, CENPF, CEP162, CHTOP, CIRBP, CKAP4, CKAP5, CLASP2, CLIC1, CNBP, CPEB4, CPQ, CPSF7, CRYAB, CSDE1, CSTA, CTNNA1, DAP, DARS2, DAZAP1, DCD, DDX1, DDX17, DDX21, DDX28, DDX5, DDX50, DDX6, DDX60, DDX60L, DHX15, DHX30, DHX57, DHX9, DIDO1, DKC1, DMD, DSG1, DSP, ECH1, ECM1, EDF1, EEF1A2, EEF1G, EEF2, EIF2A, EIF2S1, EIF3A, EIF3D, EIF3G, EIF4A1, EIF4A2, EIF4A3, EIF4B, EIF4G1, EIF4G3, EIF4H, EIF5B, ELAVL1, EML4, ENO1, EPRS1, ERAL1, EWSR1, EZR, FAM120A, FAM120C, FARSA, FARSB, FASN, FASTKD2, FASTKD4, FAU, FBL, FBLL1, FKBP3, FLNA, FLNB, FMR1, FTSJ3, FUBP1, FUBP3, FUS, FXR1, FXR2, G3BP1, G3BP2, GAPDH, GEMIN5, GFM1, GIGYF2, GNG12, GNL3, GPS1, GRB7, GRSF1, GSTP1, GTPBP4, H1-2, H1-5, H4C1, HDLBP, HELZ2, HMGB2, HNRNPA0, HNRNPA2B1, HNRNPA3, HNRNPAB, HNRNPC, HNRNPD, HNRNPDL, HNRNPF, HNRNPH1, HNRNPH2, HNRNPH3, HNRNPK, HNRNPL, HNRNPM, HNRNPR, HNRNPU, HNRNPUL1, HNRNPUL2, HSD17B10, HSP90AA1, HSP90AB1, HSPA5, HSPA8, HSPB1, HSPD1, HSPE1, IGF2BP1, IGF2BP2, IGF2BP3, ILF2, ILF3, ISG20L2, JUP, KHDRBS1, KHDRBS3, KHSRP, KPRP, KRT18, KTN1, LAD1, LARP1, LARP4, LARP4B, LARP7, LAS1L, LASP1, LDHA, LDHB, LIN7C, LMNA, LRPPRC, LRRC59, LSG1, LSM1, LSM14A, LSM14B, LSM2, LSM3, LYZ, MACF1, MACROH2A1, MANF, MAP1S, MAP2, MAP4, MARK2, MATR3, MBNL1, MBNL3, MDH2, MEPCE, MIF, MKI67, MOV10, MPHOSPH10, MRM1, MRM3, MRPL1, MRPL15, MRPL17, MRPL2, MRPL27, MRPL3, MRPL30, MRPL4, MRPL40, MRPL43, MRPL45, MRPL57, MRPS11, MRPS23, MRPS31, MRPS5, MRPS7, MSI2, MT-CO2, MTDH, MTHFSD, MTPAP, MUC5AC, MUSTN1, MYBBP1A, MYH9, MYOF, NARS1, NKRF, NME8, NMT1, NONO, NOP2, NPM1, NSUN2, NUCLEOLIN, NUFIP2, OAS3, OASL, OTUD4, PA2G4, PABPC1, PABPC4, PABPN1, PARP1, PARVA, PATL1, PCBP1, PDCD11, PDIA3, PEG10, PFN1, PGK1, PIP, PKM, PKP1, PLEC, PPHLN1, PPIA, PPP1CA, PPP1R3A, PRDX1, PRDX6, PRKDC, PRPF8, PRRC2A, PRRC2C, PRSS3, PTBP1, PTBP2, PTBP3, PTCD1, PTCD3, PTMA, PUM1, PUM2, PURA, PURB, PYM1, QTRT1, RALY, RAN, RAVER1, RBM12B, RBM14, RBM15, RBM25, RBM27, RBM28, RBM3, RBM39, RBM47, RBM6, RBMS2, RBMX, RBMXL1, RO60, RPL10, RPL10A, RPL13, RPL14, RPL17, RPL18, RPL19, RPL22, RPL23A, RPL24, RPL27, RPL27A, RPL28, RPL29, RPL3, RPL30, RPL31, RPL32, RPL34, RPL35, RPL4, RPL5, RPL6, RPL7, RPL7A, RPL8, RPS11, RPS13, RPS14, RPS15A, RPS16, RPS18, RPS19, RPS2, RPS20, RPS23, RPS24, RPS25, RPS26, RPS3, RPS3A, RPS6, RPS7, RPS8, RPS9, RPSA, RPUSD4, RRBP1, RRP1B, RRP8, RRP9, RSL1D1, RTCB, S100A11, S100A8, S100A9, SAFB, SAFB2, SARNP, SARS2, SEC61B, SERBP1, SF3B2, SFPQ, SHFL, SLC25A3, SLIRP, SLTM, SND1, SNRPB, SNRPD1, SNRPD2, SNRPD3, SNRPE, SNRPF, SNRPN, SNU13, SP140L, SPATS2L, SPEN, SPTAN1, SPTBN1, SRBD1, SRP14, SRP19, SRPK1, SRPRA, SRPRB, SRRM2, SRSF1, SRSF10, SRSF2, SRSF3, SRSF4, SRSF5, SRSF6, SRSF7, SRSF8, SRSF9, SSB, SSBP1, STAU1, STRBP, SUMO1, SUMO2, SYNCRIP, SYNE1, SYNE2, TAF15, TARDBP, TBL2, TCEA1, TCOF1, TENT4A, TENT4B, TFB1M, TFB2M, THRAP3, TIA1, TIAL1, TKT, TMA7, TMSB4X, TOP1, TOP2A, TOP2B, TOP3A, TOP3B, TPI1, TRA2A, TRA2B, TRIM25, TRIM56, TRMT2A, TRMT2B, TRUB2, TSLIG3A, TUT4, TUT7, U2SURP, UBAP2L, UPF1, USP10, UTP15, VARS1, VAT1, WDR43, XRCC5, XRCC6, XRN1, XRN2, YBX1, YBX3, YLPM1, YTHDC2, ZC3H11A, ZC3HAV1, ZCCHC2, ZFR, ZNF326, ZNF598, ZNF638, ZNFX1

Column: mmc7.xlsx-cRIC_WCP_24hpi_ratio-Gene_name
Caption: in vRIC and cRIC by that of the WCP (Figures 6A, 6B, and S6A; **Table S6**)  Table S6. cRIC and vRIC normalization to the WCP, related to Figure 6This table provides a ‘cross-link-ability’ index that can be used to classify RBPs based on their ability to crosslink to RNA
Genes (631): AATF, ABCF1, ABCF2, ACIN1, ACTA1, ACTB, ACTN4, ADAR, AGO2, AHNAK, AHNAK2, AKAP1, AKAP8, ALDOA, ALYREF, ANKHD1, ANKRD17, ANXA11, ANXA2, ANXA4, API5, AQR, ARF5, ATXN2, ATXN2L, BCAP31, BCLAF1, BICC1, BMS1, BOP1, BRIX1, BTF3, BYSL, BZW1, BZW2, C1orf35, CAPRIN1, CASC3, CAST, CCAR2, CCDC124, CCDC137, CCDC9, CDV3, CEBPZ, CELF1, CFL1, CHERP, CHLSN, CHTOP, CIRBP, CKAP4, CLIC1, CNBP, CNOT1, CPSF4, CPSF6, CPSF7, CSDE1, CSTF1, CSTF2, CSTF2T, CSTF3, CTSD, CTTN, CYBA, DAZAP1, DDX1, DDX10, DDX17, DDX18, DDX21, DDX24, DDX27, DDX28, DDX39B, DDX3X, DDX42, DDX47, DDX5, DDX50, DDX51, DDX52, DDX54, DDX56, DDX6, DHX15, DHX30, DHX36, DHX8, DHX9, DIMT1, DKC1, DNTTIP2, DRG1, DSP, EBNA1BP2, EBP, EDF1, EEF1D, EEF1G, EEF2, EIF1AX, EIF2A, EIF2S1, EIF3A, EIF3C, EIF3D, EIF3E, EIF3G, EIF3J, EIF3L, EIF4A1, EIF4A2, EIF4A3, EIF4B, EIF4E, EIF4ENIF1, EIF4G1, EIF4G2, EIF4H, EIF5B, ELAVL1, ENO1, EPPK1, ERAL1, ESRP1, EWSR1, EXOSC10, EXOSC2, EZR, FAM120A, FAM50A, FARSA, FARSB, FASN, FASTKD2, FASTKD4, FBL, FBLL1, FIP1L1, FLNA, FLNB, FMR1, FNDC3B, FSCN1, FTSJ3, FUBP1, FUBP3, FUS, FXR1, FXR2, FYTTD1, G3BP1, G3BP2, GAPDH, GEMIN5, GIGYF2, GNL2, GNL3, GNL3L, GPATCH4, GRB7, GRSF1, GSPT1, GSTP1, GTPBP1, GTPBP4, H1-4, H2AC14, H2BC13, H3C15, H4C1, HACD3, HDLBP, HMGB1, HMGB2, HNRNPA0, HNRNPA1, HNRNPA2B1, HNRNPA3, HNRNPAB, HNRNPC, HNRNPD, HNRNPDL, HNRNPF, HNRNPH1, HNRNPH2, HNRNPH3, HNRNPK, HNRNPL, HNRNPLL, HNRNPM, HNRNPR, HNRNPU, HNRNPUL1, HNRNPUL2, HSP90AA1, HSP90AB1, HSPA1B, HSPA5, HSPA6, HSPA8, IGF2BP1, IGF2BP2, IGF2BP3, ILF2, ILF3, IMP3, IMP4, JUP, KHDRBS1, KHSRP, KRI1, KRR1, KRT18, KTN1, LARP1, LARP4, LARP4B, LARP7, LAS1L, LASP1, LDHA, LDHB, LGALS3, LGALS4, LRPPRC, LRRC47, LRRC59, LSM14A, LSM14B, LSM2, LSM3, LSM4, LSM8, LUC7L2, LYAR, MAK16, MAP3K20, MAP4, MATR3, MBNL1, MDH2, MEX3C, MFAP1, MGST1, MGST3, MKI67, MOV10, MPHOSPH10, MRM1, MRPL1, MRPL13, MRPL15, MRPL2, MRPL23, MRPL3, MRPL37, MRPL4, MRPL41, MRPL43, MRPL45, MRPS11, MRPS18A, MRPS23, MRPS31, MRPS5, MRPS7, MRPS9, MRTO4, MSI2, MT-CO2, MTDH, MTPAP, MTREX, MUC5AC, MYBBP1A, MYH14, MYH9, NAA15, NACA, NAT10, NCBP3, NCOA5, NGDN, NHP2, NIFK, NKRF, NME2, NMT1, NOB1, NOC2L, NOC3L, NOL10, NOL11, NOL6, NOL9, NOLC1, NONO, NOP14, NOP16, NOP2, NOP53, NOP56, NOP58, NOP9, NPM1, NSA2, NSUN2, NUCLEOLIN, NUDT21, NUFIP2, NXF1, OAS3, OTUD4, PA2G4, PABPC1, PABPC4, PABPN1, PARP1, PATL1, PCBP1, PCBP2, PDCD11, PDIA3, PEBP1, PEG10, PES1, PFN1, PGK1, PKM, PLEC, PNN, POLDIP3, POLR2A, POLR2B, POP1, PPAN, PPIA, PPIB, PPIG, PPIL4, PPIP5K2, PPP1CA, PPP1R10, PRDX1, PRDX4, PRDX6, PRKDC, PRPF8, PRRC2A, PRRC2C, PSPC1, PTBP1, PTBP2, PTBP3, PTCD1, PTCD3, PTPN2, PUF60, PUM1, PUM2, PUM3, PURA, PURB, PWP2, PYM1, QTRT1, RAB1A, RAB23, RAB5C, RAB6A, RAB7A, RACK1, RALY, RAMAC, RAN, RAVER1, RBFOX2, RBM10, RBM12, RBM14, RBM15, RBM15B, RBM19, RBM22, RBM25, RBM27, RBM28, RBM3, RBM33, RBM34, RBM39, RBM4, RBM42, RBM47, RBM8A, RBMS2, RBMX, RBMXL1, RBPMS, RCC2, RNMT, RNPS1, RPF1, RPF2, RPL10, RPL10A, RPL11, RPL13, RPL13A, RPL14, RPL15, RPL17, RPL18, RPL18A, RPL19, RPL21, RPL22, RPL23, RPL24, RPL27, RPL27A, RPL29, RPL3, RPL30, RPL31, RPL32, RPL34, RPL35, RPL37A, RPL4, RPL5, RPL6, RPL7, RPL7A, RPL7L1, RPL8, RPLP0, RPS10, RPS11, RPS12, RPS13, RPS14, RPS15, RPS15A, RPS16, RPS18, RPS19, RPS19BP1, RPS2, RPS20, RPS23, RPS24, RPS25, RPS26, RPS27L, RPS28, RPS3, RPS3A, RPS4X, RPS5, RPS6, RPS7, RPS8, RPS9, RPSA, RRBP1, RRP1, RRP12, RRP15, RRP1B, RRP36, RRP8, RRS1, RSL1D1, RTCB, SAFB, SAFB2, SAMD4B, SAMD9, SAP18, SARNP, SCAF11, SEC61B, SERBP1, SF1, SF3A1, SF3A3, SF3B1, SF3B2, SF3B4, SF3B6, SFPQ, SLC25A3, SLC25A5, SLIRP, SLTM, SMNDC1, SND1, SNRNP70, SNRPB, SNRPC, SNRPD1, SNRPD2, SNRPD3, SNRPE, SNRPF, SNRPG, SNW1, SON, SPATS2, SPATS2L, SPCS2, SPEN, SPOUT1, SPTBN1, SQSTM1, SRFBP1, SRP9, SRRM1, SRRM2, SRRT, SRSF1, SRSF10, SRSF2, SRSF3, SRSF4, SRSF5, SRSF6, SRSF7, SRSF8, SRSF9, SSB, SSBP1, STAU1, STAU2, STRAP, STRBP, SUB1, SUGP2, SUMO1, SUMO2, SUMO3, SUPT5H, SUPT6H, SURF4, SURF6, SYF2, SYNCRIP, TAF15, TAGLN2, TARDBP, TCOF1, TFB2M, THRAP3, THUMPD1, TIA1, TIAL1, TKT, TMEM263, TMPO, TNRC6B, TOP1, TOP2A, TRA2A, TRA2B, TRIM25, TRIM56, TRMT10C, TRMT112, TRMT1L, TSLIG3A, TSLIG3B, TUBA1A, TUBB, TUBB4B, U2AF1, U2AF2, U2SURP, UBAP2, UBAP2L, UBTF, UPF1, USP10, UTP11, UTP14A, UTP15, UTP18, UTP20, UTP3, UTP4, VARS1, VDAC1, WDR3, WDR33, WDR36, WDR43, WDR46, WDR75, XPO5, XRCC5, XRCC6, XRN1, XRN2, YARS2, YBX1, YBX3, YLPM1, YTHDC1, YTHDC2, YTHDF1, YTHDF2, YTHDF3, YWHAZ, ZC3H11A, ZC3H14, ZC3H15, ZC3H18, ZC3H4, ZC3H7B, ZC3HAV1, ZCCHC8, ZFP36L2, ZFR, ZNF207, ZNF326, ZNF622, ZNF638, ZNFX1
